Source: Rummagene, which extracts columns of genes from supplementary tables. Genes are given as human symbols even where the study used another organism, and not in the table's order.

Genes (36): CBX7, NR3C1, BHLHE41, ENSA, BCL11A, KCNJ2, MAP7, RAD23B, WWP1, BACH2, TXNIP, RIMS3, SLC20A1, CERS6, PRKD1, SNCA, SDC1, FOXN3, SERP1, FLRT2, HMGB3, TMEM33, RGL1, ADGRL2, ARL8B, CD164, COL2A1, SAR1B, NFIB, DCX, NCAM1, ADAM9, NMT2, DPP3, HLF, HOXA9
Column: bcr2839.nxml--Unnamed_3

Paper: PMC3219184
